Paper: PMC9511030
Source: Rummagene, which extracts columns of genes from supplementary tables. Genes are given as human symbols even where the study used another organism, and not in the table's order.

Column: DataSheet_1.docx-2-Antibody
Caption: plasmid (PGMLV-CMV-H_IL17RA (c.A2319C)-3×Flag-EF1-ZsGreen1-T2A-Puro) overexpressing IL-17RA was named oe_IL-17RA_MUT. (The cloned sequences are listed in **Supplementary Tables S1, 2**)  Click here for additional data file
Genes (5): ALKBH5, FTO, IL17RA, METTL14, METTL3
